Paper: PMC7994520 (part 3 of 4)
Source: Rummagene, which extracts columns of genes from supplementary tables. Genes are given as human symbols even where the study used another organism, and not in the table's order.

Column: Table_1.XLSX-Cytoplasma-Gene_names; Table_1.XLSX-Cytoplasma-Gene_names_1
Caption: t-tests were performed (FDR < 0.05, S0 = 0.5). Identified proteins are listed in **Supplementary Table S2**  Identified proteins by proteome analyses  Click here for additional data file
Genes (2296): MYO1C GRPEL1 PTPRA EXOSC3 AK2 LMNA TSPAN14 ADA MYL6 ACTB DYNC1LI1 EFHD2 TRMT10C SARNP CORO1B SPAG7 MYCBP CPD PBDC1 PRCP MCTS1 ALDOA ARPC4 CSRP1 RPA2 KPNB1 P4HA2 LGALS3BP ABCE1 IARS1 UQCRC1 DCTN4 PRNP RPL23 RPS27 DUS2 PPP1CB SF1 IDH3A BLVRA UBA3 RPL35 PYCR1 SMC2 PDCD6IP LAMA5 PPP2R5D PGRMC2 ACADSB PPIL1 TP53I3 SLC1A5 PLPBP CAV1 NUCB2 GNAI1 CRIP1 NUDC COMMD10 CAPN1 SUCLG1 PCBD1 RBMX VKORC1 ALDH2 NDUFA13 RUVBL2 NUP214 NUP155 ASAH1 RCCD1 LACC1 SUMO1 AHCY BAG6 GDI2 SRM ACLY SCRN1 CLIC4 CAMK2D DLST RPL5 LUC7L3 VAPA TUBA4A COX6B1 UGP2 EGFR KPNA4 DLD SARS2 NAP1L1 CORO1C RPL14 NDUFAF2 COPS7A CYP4F11 SLC25A3 HNRNPUL2 MYDGF HPRT1 PYCR2 EEA1 GSS SNF8 MAP4 TK1 HTATSF1 NONO NCAPG TIAL1 PTGES3 VCL AKR1D1 BLOC1S2 HDGF CAVIN1 XRCC6 SNRPF RAD23B HUWE1 ITGA6 EML4 CHP1 PLOD2 TLN1 ZPR1 SFPQ VCPIP1 DHFR HMGA2 MYH9 NDUFA5 EIF5B FH RNF213 ENSA FBXO22 RPL18 DDX6 TPMT PLSCR1 NIF3L1 HNRNPA3 EIF3J PPA2 LGMN GCN1 ACOT1 CAPG MYO15B GAA OSGEP NQO1 GLRX5 CUL3 HNRNPUL1 TNS3 SSBP1 PPOX TIMP2 PITRM1 EEF1A2 ARF4 EIF3B RPS19 MGST3 PFN2 NHERF2 PIGK PPP5C COTL1 NAGK MAP2K4 POR MAP2K1 PAICS RPP30 MRPL48 MRPL15 DHX9 ITGB1 CHMP4B TRAPPC3 ALDH3A1 EEF1B2 CYC1 PDAP1 PPIL3 CHMP2A PFN1 ARHGDIA PRKAR1A MCM4 MCFD2 AARS1 TNFRSF10B HTRA2 HPGD FERMT2 M6PR NUP93 TSN ARSL PSMB6 CD81 INPP4B NUP43 FLOT1 NRCAM ARL2 GGH MALSU1 SDF4 BUB3 PSMD14 NSFL1C PSMC6 EHD1 UBE2A LSM7 CMBL PRPS1 IDH1 PAWR CISD1 UBAP2L FADS2 HAT1 ACAA2 SAAL1 BOLA2 RAB5A RPS18 CIAO1 CDK6 XPNPEP3 AFF4 ANP32B YWHAZ CKAP5 COX17 CCN2 ITGB5 LRRC59 ANAPC7 ABHD11 EEF1G EIF3I SPTBN1 PFDN4 CPPED1 SRI DCTN5 XPO5 XRN2 EIF3H GMPR2 SYNCRIP CUL1 XPO1 TIMP1 AP2S1 CPS1 COX6A1 GNA13 CDH2 METAP2 S100A13 HMGB2 SERBP1 ZYX PDCD2L TBCB MFF NDUFB4 CNDP2 MDH1 TRMT61A RPS21 DBN1 RAB8A SLC25A24 ELAC2 RPSA LRRC40 PGM1 TNFAIP8 BASP1 PLIN3 OCIAD1 PARVA DYNC1I2 SUCLG2 NDUFAB1 MCM3 TMED2 TIMM50 ELAVL1 SHC1 CLTB UBE2K PPP4C NUBP2 HDAC2 MRPL11 UBE2G1 NPM1 TALDO1 PRMT3 ABCC1 HMGB3 MYOF DNAJC9 H4C1 DDX3X CRKL CELF1 PLXNB2 COPS4 PGM2 COMMD8 TST MGLL ALCAM SYNE2 HCCS CAPZB MRPS35 KHSRP NENF NIBAN2 ATP6V1A LGALS3 MINPP1 RRBP1 CCDC6 DHRS4 AHNAK JUP PARK7 PAK2 FLNB MYLK EIF4B ACTR10 GBA1 PPT1 INF2 CES1 DNM2 NDUFS3 PDXDC1 CYRIB STAU1 TIA1 NEDD8 ATE1 PSMA4 BTBD16 ARHGEF7 PIN1 SERPINE1 REXO2 EIF4E ARL1 MAT2A EIF2AK2 DCBLD2 FDFT1 EPRS1 CIAPIN1 ECI1 EXOC7 SNUPN CDK1 KIF18B NEDD4 TBCD SCO1 SCAMP1 CCT7 ELOVL1 HSD17B11 CTNNA1 LARP4B CCT6A DUT CAPN2 GLUD1 MAT2B PARP1 SH3GLB1 SH3PXD2B FAM3C SYNJ2BP DYNC1H1 PTMS RPL28 SERPINB9 COPS6 TMEM41B ANKFY1 PREPL DCTN2 B2M BANF1 HNRNPAB NPLOC4 RAB2A PFKM TRIM47 GFPT1 TMEM106B NCSTN DSG2 MRPS22 WIPF2 ATP6V1H UQCRQ GTF2I B4GALT5 RPL3 CETN2 EDF1 PRPSAP2 ACTR1A ABI1 CTPS1 SLC16A3 EIF3E GFUS VARS1 RPA1 KARS1 S100A16 LIN7C PTRH2 KIF20B RPL30 PLPP2 PREP ACSL3 CCS SNRPA1 ESD PCBP2 RPS15 GNB1 UTS2 PSMC1 CSTB PRKAA1 HSPH1 LRPPRC CHD3 CDC42BPB TMEM38B GIPC1 TTC1 IGFBP7 NAP1L4 UBQLN2 NUDT21 JPT1 HK1 OGA HNRNPC HSPB1 DENR NLE1 SRRT TRIM25 TARS1 FKBP9 SH3BGRL SERPINB1 RANBP3 BLMH SLC25A1 UGDH FAHD1 S100A4 CD109 TRIP6 CMPK1 ACTL6A PRKCA RETSAT HADHA PNO1 MPRIP PSMB3 SCAMP2 KPNA3 PTRHD1 HNRNPH2 CNN2 HDHD5 XPNPEP1 TACO1 PSMC4 PLOD1 UMPS HOOK3 SNX12 ABCC2 HSP90AA1 DCPS DSP GALNT2 FAU IREB2 RPL6 CMIP OSTF1 GSK3A NEK7 TFG MRPL19 STIP1 BAG3 MAPK1IP1L ACAA1 COQ9 CLTC BPNT1 NEK9 UBE2S NQO2 PKM HDLBP BIRC6 TACC1 UCHL1 SPR LYPLA1 TRMT112 EIF3D SRR DDOST SRXN1 TSLIG3A PAPSS1 TRIP13 UPF1 ITGB6 RCC2 POLA2 CHMP3 PCBP1 ACP1 DIABLO TMPO PMVK USP5 PLOD3 PUS1 BSG ALDH4A1 PSMD5 GNPNAT1 CNP ABCF1 ADRM1 RPL9 IDI1 LGALS1 DNAJA1 TAF15 RAB3D WDR12 QNG1 CYB5R3 VBP1 PRDX4 EGLN1 CLUH ISCU FAM107B NAT2 SURF4 DNAJC2 RBM8A RAP1B PLEK2 LMCD1 MT-ATP6 PTK2 GLO1 NHLRC2 KTN1 GPD2 GORASP2 SLC4A2 STK24 PPP2CA UBQLN1 HDDC3 ARAP1 ALDOC MEAK7 EHBP1L1 CASP6 ACSL4 SRP14 TMEM263 FHL2 APEX1 RPRD1A TRIM16 MAPK1 C19orf33 MRPL12 YWHAE UQCRH AUP1 LAMB1 PSMB2 PDLIM5 GMPPA DPM1 PNPT1 MUC5B CIRBP NUDCD3 FADD CPOX PLA2G4A OGFR ALDH5A1 PRPF31 METAP1 LMAN1 IPO9 CCT8 DDX27 PTMA HSPA14 SACM1L CUTA G6PD IGF2BP3 JAG1 VPS29 RPL13 DAZAP1 MRPS27 HCFC1 HSD17B12 RPAP3 PODXL PSMF1 CEP164 TCP1 FKBP8 RPS2 SEPHS1 AP1M1 PMPCA EHD4 EBNA1BP2 TIMM13 PRPF19 TPRKB TRIR RARS1 EPN1 PNP GON7 UBE2L3 SEC61G TGOLN2 ASNS RAB7A DCTPP1 PSMD11 TXNL1 APEH DYNLT1 PEX19 ATP1B3 ALYREF PCYOX1 MPST PEA15 RAB3GAP1 OPTN HAGH ZFHX3 EIF4A3 RPS23 DBNL RELA SLC25A11 NCLN NAA25 VTA1 NIT2 NMT1 MANF ECT2 ATP2B1 CNNM4 ATP6V1E1 GFM1 RIDA FHOD1 IPO5 USP10 MOB4 SMS FARSB PRXL2A CZIB AK1 PPID PSMD8 S100A11 RPL10 NUCB1 DDRGK1 SEC23A RRM1 STUB1 UQCRC2 GRSF1 RHEB SUB1 ME2 EXOC4 JAGN1 ARPC5 XPOT DDB1 PSMD1 TRAP1 RTN4RL2 PSPH NPC2 PPP2R1A GSTP1 SEC31A CAPRIN1 ATL3 RPL37A THUMPD1 DAGLB COMT SPAST ATP5MG MMS19 TOR1AIP1 SLC25A6 AARSD1 NNMT PEPD AP1B1 HS1BP3 CSNK2B EIF4G1 CPNE8 RBBP9 RBBP7 NDUFV1 TATDN1 KPNA6 MRPL37 TBCA DPP7 CNBP PSMD3 TPM4 EMD STT3B RAB3GAP2 VDAC2 PFDN5 UACA RPIA PLS1 LAMC1 RANBP1 PYCARD HSD17B4 ELOC TBL1XR1 SQSTM1 LARS1 PALLD CTNNB1 KPNA2 ADK NRP2 IRF2BP2 IMMT NIT1 YIPF5 H3-3A CBX3 LYPLA2 RPL31 HYPK NFKB1 RPL7 AFG2A NCEH1 FAH CUL4B TCEAL4 CDS2 PXN HNRNPD RPL12 REEP5 EIF3M MRPL46 GFPT2 CD59 HEPH GLDC UFD1 LAMC2 XTBD1 SLIRP PFDN1 FERMT1 DNM1 ITGB4 MTPN ARL6IP5 CALU RGS10 PRKAR2A CHMP5 STAM2 VPS35 RAD23A RPL13A TMED9 HSPBP1 THRAP3 COPS8 COPS7B KHDRBS1 ARHGAP1 COPB2 SYAP1 LSM5 CHMP1A NLRP2 ACADM CLTA TMEM14C PGRMC1 NUCLEOLIN CDV3 LBR PSMB5 S100A6 COXFA4 QDPR REEP6 CERS2 NACA RDX MARCKS CTSC MKI67 BLM RAB1B GMPPB SLK DARS2 MTHFD2 ANXA7 ARL8B HEBP2 TCP11L1 HMOX2 LHPP TMSB10 AKR1C1 PSMG1 GCLC CAPNS1 YTHDF2 STAM PABPC4 PPP3R1 ATAD1 COA3 TPPP3 HMBS HIBADH ACOX3 CKAP4 TUBB8 ASPH DAG1 TKT GPN1 SLC2A1 RNPEP GPD1L WDR77 EIF3A S100A9 AKR1B10 FUBP3 PABPN1 TMX2 HSPA9 UBA1 PGD CYP24A1 NOSIP CD99L2 HBS1L STK3 DTD1 PIR APPL1 C12orf57 ACAT2 DDX17 NDUFB10 BCAT2 CTTN VAV2 TJP1 NPM3 TNS1 DNAJC5 SH2D4A HSPA4L PDCL3 PIP4K2C SNRNP200 DYNC2H1 CDC37 BCS1L FLII CAT NPEPL1 LONP1 EMC1 PSMD4 RPL18A PGPEP1 LMAN2 HEATR6 HNRNPDL ADSS2 KIF5B AKT2 RBX1 ZC3HAV1 GAMT SDHB CTBP2 DLAT EIF4H NDUFS8 NOL3 FKBP2 AHSA1 HLA-G TUBB2A SEC13 NT5E ALDH7A1 RSU1 CD55 ARPC5L SPAG9 PSMD2 CRYZ VDAC1 PPIA VPS13C NUB1 ENOPH1 MIF PGP FXR1 RPL35A UBE2V1 NCOR2 PSMD10 HNRNPL API5 LXN GMDS NDUFS1 EMC2 PPFIBP1 CYBA PYCR3 SGPP1 STXBP3 NUFIP2 HSP90B1 PLS3 AMIGO2 NCBP1 RPL34 SUMF2 FXR2 PVR ENO3 YAP1 FN1 SDF2L1 CS SPTAN1 ARMC1 FIS1 ATXN2L CADM1 MTHFD1 RECQL EIF2B1 PSMA6 GSTO1 NUP37 EIF4A2 CIAO2B GLRX3 ALDH18A1 TPT1 EHD2 YWHAQ PRSS23 RRAS EIF2B3 PHB2 PRRC2C ELOB MTHFS DIDO1 COMMD3 NUDT1 MAVS COX4I1 SHTN1 CNOT12 POFUT1 GSTM3 STX7 PDHB PGLS TRAF2 ILKAP CSTF2 TMEM33 MCU PARP4 LRBA EBF2 NUTF2 GCSH POLR1C NUMA1 TIMM9 SEC61A1 TMEM41A FKBP4 GNE RPL36 UBE2M MRPS10 CACYBP GOT2 TMX1 HLA-A CCT2 SBDS UBFD1 CTNND1 PHPT1 SNX1 FSCN1 SF3B3 KLC1 LAP3 MRPS28 NDUFA7 IPO4 RBBP4 S100P TTN RAN SPC24 COL4A2 GOT1 TRMT6 ABHD10 MAP1B SEC23IP S100A3 STX5 NAE1 PRPSAP1 ANXA1 NSUN2 ERP44 CNN3 EFTUD2 COPG1 SSR1 GRB10 TARBP1 EIF3L PROCR ANPEP PLEKHS1 NDUFS4 RAB18 PRDX6 TXN CHMP4A UBLCP1 PGK1 TOMM34 NDRG1 RPL17 SUPT5H MEMO1 ETFA YBX3 VPS26A NAXE SDC1 AP2M1 ESYT1 DUSP12 MYG1 NDUFA8 SAR1B PSAT1 MBOAT7 PSMB7 HMOX1 DHRS7 YARS1 GLB1 GNAS MRPS7 UCK2 RFK RBM12 FAM162A PRKAG1 PAFAH1B2 IDH2 SRP72 BCL2L1 RPS16 RHOC NUDT5 HADHB PTPN1 PSMA5 TAGLN2 C8orf33 MAPRE3 HSD17B10 DCUN1D1 PRKRA SFN HINT1 METTL1 PEBP1 SNAP29 GINS4 XRCC5 STAT3 SCP2 GLG1 FEN1 EIF4A1 MGST1 ABRACL CPLX2 PFKP SCAMP3 CBR1 SEL1L PRMT1 STRN CTNNA2 NUP133 CARM1 CRK SUGT1 TPP1 COPE CST3 PYGL MRPL3 DNAJC12 PSME3 CSDE1 TRIM23 GDI1 GOPC RELL1 PHGDH APOO DDX1 TMOD3 SLC7A1 GRB2 PSMA1 CNTN1 NUDT2 CCDC22 HYOU1 LAMTOR5 SAMHD1 PPP3CA RPL10A ATIC PYM1 TARDBP ACTR1B BPGM KLC2 MPDU1 CAPZA2 ALDH1A1 TOR1A PTPN12 GNAQ EZR HADH FLAD1 VAT1 EPB41L1 THOP1 IDH3B CANX U2AF1 MESD KIF13B MRTFB DNAJB11 RPS17 MAGOHB TUBB3 S100A8 MRI1 IKBIP ATP2A2 DPM3 NPTN CDC42 CASP7 NPEPPS ARPIN SNAPIN SPTB HDDC2 NASP ATP5PB PDE4D USP9X RPL21 EEF2 XPO7 NDUFS7 DIAPH1 TBC1D15 RPL8 HEBP1 RANBP2 USP7 NTMT1 GANAB HACD3 CLINT1 DAP3 OXSR1 PSAP IDH3G GET4 IARS2 GNAI3 PSMB1 COMMD6 SPCS1 LDHB ACO1 ARPC2 RAB5B IGF2BP1 RPL23A SEC22B CCT3 DCTN3 BAX SRPRB TIGAR DCXR CD44 PQBP1 HSPA2 RTN1 ACTG1 TKFC AIFM2 SCOC DNAJC10 MRPL24 SNX5 PSMD13 MRPS2 LACTB2 CSK ADSL ACACA ETFB B4GALT1 TXNDC17 TPP2 RPL22 GLRX PTPRF PSMD12 DNPEP COG3 NUP88 NT5C2 SH3KBP1 SF3B1 FNTA VIM ARF6 ARPC1B SAMD4B PPIH CLPX SWAP70 COPZ1 PFKL HNRNPH3 SQOR P4HA1 G3BP2 ACY1 ETHE1 HSPA8 PRDX5 RACK1 MT-CO2 GPC6 SLC29A1 SKP1 SCPEP1 FTO AIFM1 HINT2 S100A10 CLIC1 NT5DC1 OVCA2 UBA6 ITGAV ANGPTL4 PRPS2 AKR7A2 SAR1A UBE2Z MYH14 GRWD1 STAT1 AP2A2 RCN2 FARSA RPS6 GIT1 ABCF2 DBI AFAP1L2 OSBPL9 GOLGA1 DHX15 SSR3 CASP8 DNM1L SELENBP1 LARP1 PRDX3 MIPEP PDHX HEXA CTSS CAND1 NDRG3 TCEA1 NLN CPSF7 FUBP1 PDIA3 CPT2 TUBB RPS5 EIF2A MRC2 COMMD2 TRNT1 POLDIP2 SMAD2 GMPS SUCLA2 YKT6 NAPA ERP29 MRPL10 ANXA3 LAMP2 SEC24C DTYMK USP15 TPI1 GCLM CPNE3 UGGT1 CA12 KDSR CLU ZW10 NFU1 RPL29 PPP6C DPYSL2 HSPE1 TMEM43 SF3A3 AP3M1 NDUFS5 PITPNB MRPL43 TIPRL EIF4EBP1 GNAI2 CD2AP CEACAM6 SUPT16H ATP5MK SFXN1 PI4K2A CCT6B PMM2 CCAR2 PRPF40A EIF2S1 COPS2 SSB CROCC ALG13 ATG4B ENO1 ETF1 TSPYL1 ILF3 ENO2 CPT1A EIF3K COPB1 AKAP12 TSFM HSDL2 ACO2 PPM1G BTF3L4 BACC1 CTPS2 STXBP2 TOM1 RPS3 EPHX1 OCIAD2 CTSB ACTR2 ASPSCR1 PARN GLS MRPS9 KPNA1 PPP1R14B EWSR1 DPP3 ABTB3 PPP2CB BET1 TMEM109 HNRNPR PCK2 NIPSNAP2 SNX2 SNX3 DERA NAA50 RPL38 SH3GL1 PTGR1 AP2B1 ATP5F1D STIM1 WARS1 DDX39A UROD PACSIN2 TAX1BP3 PCNA MAPRE1 PSMC3 ATP1A1 TAGLN CPSF6 MIX23 SERPINE2 ACOT9 DHCR7 PMPCB AK3 STRN4 SEC14L2 ARL3 SYNGR2 LDHA DNAAF5 RB1CC1 GBE1 PLAA GTF2E1 NCKAP1 CD47 LANCL1 RAB1A UBXN1 GEMIN5 ARHGEF18 SERPINH1 GATD3 LSM2 MT-ATP8 UBR4 LONRF1 ASAP2 ANXA5 SLC3A2 USP14 PUDP DRG1 CALR CD151 LAGE3 TPD52L1 SETD3 BID FAM50A AAGAB ITGA11 CAD ACOX1 SOD2 TSNAX DNAJC8 MRPL50 PITPNA PSMA3 PRDX1 PICALM OLA1 RPL27 EEF1D TTLL12 RPS28 TWF2 AGPS UBE2V2 PEF1 FKBP10 COASY RCN1 SIN3A HEXIM1 EIF4E2 DFFA SCLY ERAP1 ATP5PO RBP1 EDC4 ADISSP RPL32 SOD1 ABHD14B SNRPD2 PGM2L1 RPL15 LRSAM1 SCFD1 CTSA GPI EI24 COX11 PPA1 ALG1 PDXK STRAP SDHA FLNA RAP1GDS1 PNPO SUN1 CLPTM1 NANS ALDH16A1 TPR NT5C PNMA1 MDH2 PFDN2 EPHA2 P4HB PFAS LAMTOR1 TXNDC5 PTP4A2 BTF3 TXNRD1 CSE1L IAH1 SPCS2 APP ITGA3 L2HGDH NTPCR LSM14A BCKDHB ATP5F1A DDX39B NAA10 ZFPL1 ACAT1 COMMD9 NCBP2 LASP1 NDUFA12 UCHL3 DRG2 SH3GLB2 ARPC1A DNPH1 CEP170 SRC GLA RPS4X AGK ACADVL SMAD3 ERMP1 RPLP2 FUS WDR1 SLC25A13 HNRNPH1 RUFY1 SPCS3 GPS1 MVD GART HSP90AB1 VDAC3 IQGAP1 NDUFV2 SSR4 RPL19 PLCH1 NARS1 GSDME MRPL49 PPCS GLOD4 EPB41L2 BAG1 AACS L3HYPDH RPE FKBP3 PPM1B EARS2 PTPN11 AP3B1 ECHS1 DYNC1LI2 LIMS1 SRP9 LIG1 DNAJC3 ATP6V1B2 ERGIC1 ALDH3B1 ATM TNPO3 GSKIP PTPA MCM5 RPL24 RHOA DIS3 RER1 TOR1AIP2 PAFAH1B1 LYPLAL1 RAB34 MYO1B GNS BPTF NME1 ITGA2 RAB10 AKR1C3 RPS7 PPM1A PLEC IGBP1 CD63 YBX1 EIF5 ATP5F1C GNB2 CBX5 OTUB1 YWHAH HSPA5 TPM2 TMED5 SHMT1 GALK1 PDHA1 LSM1 PSMB4 MUC5AC COX7A2 APRT CAB39 ALDH1B1 DCD LPCAT1 PRKCSH SNAP23 CAP2 PPP1R12A HTATIP2 ABCC3 BAIAP2L1 PDLIM7 ANXA13 ARPC3 TGFBI RAB14 DNAJC7 PSMA2 STAMBP CD9 HMGCS1 COPS3 SMARCA5 VAMP3 FOXP1 CCDC124 APMAP TECR CTBP1 DDI2 DYNLT3 ARL6IP1 SORD VCP SLC39A10 TOMM40 EIF3G MAP2K2 EIF3F IL18 GOLPH3 CRTAP PAK4 MLLT11 TUBB6 SNX6 IST1 ARFIP2 TPD52L2 VCAN ZWILCH GPHN ACTN1 DPY30 CCDC80 PRMT5 MRPL44 NUBP1 PON2 GNPDA1 ZNF579 NDUFS6 FAM114A1 SLC67A1 ABCF3 S100A7 TXNDC12 HNRNPF PTPN23 TGM2 UBAP2 CARHSP1 COPS9 RPS24 EEF1E1 PUF60 HERC4 CBR3 PUS7 MID1 VPS28 PPIB TUFM SYNE1 TES ACBD3 AHNAK2 AKR1B1 PPIF GOLGB1 ARRB1 MYO1E PON3 RO60 ALG5 LSM12 SMC1A PRKCI CSNK2A2 PCNP TMED10 SLC4A7 SNAP25 DECR1 RCC1 NDUFS2 PPP1CA DCTN1 USP11 SCARB2 SGTB MCM2 MRPL18 BZW1 HIBCH TOLLIP AIP PYGB DHCR24 NUDCD1 ASMTL UEVLD SMC4 NUDCD2 PCYT2 TWF1 TMED7 HSPD1 ASH2L ISOC2 UQCRB SLC25A5 RDH11 POF1B CNPY2 ARHGAP17 SEMA3C MAP2K3 MYH10 NDUFA6 SPECC1 UNC45A RPS12 WASHC4 CYB5A POLR2H G3BP1 COPS5 BLVRB PCMT1 NRBP1 OSTC PTBP1 CAPZA1 NDUFA11 PAIP1 SPTLC2 OSBP MTCH2 MSH2 PLD3 ANXA6 CYFIP1 IRGQ VPS25 USO1 RPN1 DYNLRB1 SLC75A1 USF1 DPYSL3 COPG2 GSR CHORDC1 FASN ADH5 AASDHPPT ACOT13 MCCC2 PRRC1 BORCS6 NHERF1 ARFIP1 PAPSS2 TM9SF4 SLC35F2 SLC10A3 DDAH2 AIMP2 SKIC8 FLOT2 NCAPH LRRC47 CEP290 ATOX1 RAB5C SSH3 PGAM5 HNRNPA0 DYNLL1 ATP5F1B ATP5PD PTGES2 KATNAL2 TIMCC CYP2S1 PDIA4 CDH1 ILK MRPS23 MCM6 AK4 LTA4H RAB27B ARF5 ARCN1 BCAP31 ARFGAP1 LPP TUBB4B TRIM28 PNMA2 NSDHL RTF2 ALDH3A2 IRF3 ZNRD2 HPCAL1 DPP9 MRPL28 HEXB TIMM44 VMP1 PFDN6 LSM8 RPL11 PRAF2 MVK ARHGEF1 ARL2BP VPS37A NAA20 HM13 GALE MSH6 PAFAH1B3 RPS9 RDH13 IMPDH2 CTSL RAD50 SLC7A5 BOD1L1 NAA15 SLC12A2 RTCA IFT27 PPP2R2A SERPINB6 HSBP1 ATXN10 HGD MRPL39 PSME1 ZMPSTE24 TNPO1 LSS GAPDH NUP62 GGCT KIFBP HSPA4 RPS6KA3 ASB9 ADPGK PDCD5 RPS8 FAM120A RPS20 MRPL13 SLC27A2 ATPAF2 TOMM70 CARS1 NDUFA10 RPS11 SRP68 EPS8L2 ABR GSPT1 CTSD STRA6 AGR2 FABP5 FDPS TOMM6 HLA-C MRPL4 MAP4K4 ENAH EHBP1 RPS3A TUBA1C CCT4 C1QBP NIPSNAP1 SAE1 NME2 ARHGAP18 ANXA4 ACTN4 ANP32E NR2C2AP TFRC RUVBL1 CNOT1 CYB5B LSM3 ECH1 RAB13 ECPAS TMED3 PSMC2 IFI35 OPA1 ITPA HNRNPU HSF1 VAPB COLGALT1 BAG2 RTN4 DSTN SFXN3 GRHPR NAMPT ATP5MF DDX42 KLC4 RPL7A FASTKD4 OAT TRIP10 SPINT2 EBP PPP1R14A PLP2 PPP1R7 FDXR RRM2 RHOG GET3 TM9SF3 CPNE1 IPO7 IMPA1 MARCKSL1 ROCK2 AKR1C2 SEC23B UBE2G2 CHMP2B DDX5 MLEC DUSP3 RBPMS MSN TOM1L1 MRPS18B DST MAPK15 PDLIM1 LRRFIP1 MCM7 PC SSU72 ADAM10 CCDC51 RTCB ARL8A UFM1 HGS RTRAF ME1 RAB6A CRIP2 HACL2 MVP TMSB4X TMEM205 EXOC5 COPA AKT1 SLC6A6 NDUFB9 PSMC5 CXCL5 PSMD6 GPC1 EIF4G2 COL22A1 RPL4 CD99 EIF6 FAIM TOMM20 RPRD1B COX6C CFL1 PGM3 ACOT2 AIMP1 LDLR SLC12A4 SDSL PHB1 RHOT2 CAP1 TGFB1I1 TSLIG3B GBF1 PDCD4 DNAJB1 UBA2 RPL27A UFC1 GSTK1 STOML2 GMFB SPTLC1 HNRNPM LARP4 TPD52 OGDH AP1G1 WDR11 BRCC3 AKR1A1 SND1 CISD2 ACOT7 GRN BROX NDUFB1 MSI2 YWHAG ATP6V0D1 YWHAB ATP6V1C1 PPP4R2 RANGAP1 ZFP91 AMPD2 HARS1 ADD1 ACTR3 STOM CYCS TM9SF2 AGFG1 VASP COX5B VPS4B PDCD6 ANP32A CUL2 COMMD4 DNAJA2 FN3KRP FAF2 ILF2 RPLP1 KGD4 TOMM22 RNH1 PRKDC UBE2I EPHB2 NELFB SNRPD1 NSF RPS15A HNRNPK SRP54 HNRNPA2B1 RAB21 AP2A1 SDCBP RABIF PPME1 CFL2 EML1 SLC16A1 OXA1L MTUS1 CFAP20 PGAM1 KRT18 CLCC1 RTN3 KYNU SGTA IGFBP4 LZIC ANXA11 TBCE ERO1A FKBP1A ATG3 SNRPD3 MYO18A MOV10 GALM CTSZ DARS1 ALDH9A1 SH3BGRL3 RPS13 KNTC1 FSIP2 ZNF787 PSMA7 CAST BZW2 PSME2 COX5A CALB2 RPS14 LETM1 ANAPC1 PDIA6 MYADM IDE BKGD RPS25 SEC11A RPA3 SHMT2 UCHL5 CCT5 PSMD9 LAMP1 PA2G4 RPN2 ATP1B1

Column: Table_1.XLSX-Nucleus-Gene_names; Table_1.XLSX-Nucleus-Gene_names_1
Caption: t-tests were performed (FDR < 0.05, S0 = 0.5). Identified proteins are listed in **Supplementary Table S2**  Identified proteins by proteome analyses  Click here for additional data file
Genes (1852): RBMS2 TWF1 PPP1CB PELP1 PWP2 NUP133 UTP20 NT5E INTS12 AIMP1 VCPIP1 CBLL1 MAGOH SMC3 DDX3Y NSUN5 DHX9 PYCR2 SSB EXD2 GTF3C5 DYNC1H1 PHF5A SUPT20H GNAI2 RUVBL2 POLR1E NOC3L GTF2F2 KTN1 MGST3 EXOSC3 UBTF P4HB RFC4 GTF3C3 GNAI3 H4C1 NAF1 GCN1 NPLOC4 CAPRIN1 WDR74 SRPK2 SQOR DNM1L DDX6 BPTF SRBD1 SHMT2 RBM42 DNTTIP2 SAP130 NOP53 EHD2 EPHB2 H1-5 METAP1 DIMT1 MAP7 AP2M1 RPS3A PDLIM7 FTSJ3 RRP1 RPL29 COIL SEC61G YTHDF3 DNAJA3 CACNA2D1 KIF5B PUM2 PALM2AKAP2 RBM14 COL5A1 EEF1B2 TRA2A EMC8 NGDN RPS15A SOAT1 SRSF10 HDGF FLII MICU2 SNRPD1 BRK1 OCIAD2 HNRNPR YWHAB NSMCE1 WDR26 SRSF7 LSM2 GPATCH8 STRBP NELFE DNAJA1 ZNF346 MMGT1 CRIP2 BST1 DHX15 TIAL1 MAT2A SLC7A5 XPC CD59 RPL13 USP7 BOD1L1 NUP160 MGST2 MYH9 FARSB RAE1 ALDOC SRRM1 SMARCD2 DCTN5 STOM EIF3I NOP9 PRSS23 PTRH2 FBLL1 RCL1 METAP2 TAF10 CSTF1 SYNPO CHD1 RAN GATAD2B RO60 MRM3 TUBB4B NSD2 OAS3 SRSF9 PHF3 RPL7 ARPC5 HNRNPUL1 FUBP1 CTNNA1 DDX55 RBM34 ADNP NLE1 G6PD SGPL1 RPL6 TUFM RPN2 NUP210 RPRD1A PDZD11 NDUFV2 RPS19 SF3A2 RBM47 CEP290 LUC7L2 NCOA5 TOMM70 BSG GAPDH PRC1 TMEM43 TRIR HKDC1 CRAT CENPF H2AC21 SNRPB2 GBE1 SEC23IP CDC27 GLE1 EIF3F NCKAP1 SKIC8 TFAM ELAVL1 PSMD12 EXOSC5 ATP6V1B2 STEEP1 G3BP2 USP39 RPS25 MACROH2A1 CCAR2 FHL2 SMARCD1 RPL23 MRGBP EIF6 RPS21 S100A9 VRK1 U2AF1 LRPPRC ZFHX3 TMEM214 MECP2 TPT1 TGM2 MAGOHB IMP4 TUBB6 MDN1 DDX10 IMMT SPIN1 DDX24 PNN FMR1 TSLIG2 KHSRP NOSIP NIPBL PNO1 ATIC AP2A2 VCL UTP6 ABCD3 ESYT2 FKBP3 POLR2F DARS2 HSPA14 CFAP20 BRMS1 AKR1D1 PPAN THOC3 PAK4 NDUFS8 TOP2A YTHDF1 TOR1AIP1 SP3 CAVIN2 SLTM NUDT21 CD2AP GOLGB1 INTS3 MTUS1 TARDBP SNRNP40 MAP7D1 SUPT5H EIF5 WDR5 HNRNPU MAK16 ZFR ABLIM1 POLR2C ANLN KIN SCAF1 OXA1L MRPS30 UBA2 NOL11 RBM8A CNN2 MTHFD1 RPL21 RBM27 VEZF1 CLINT1 MCM6 MUC5AC HOOK3 CLDN2 RACGAP1 HCFC1 NDUFA13 WDR75 FNBP4 NUCLEOLIN CLU SF1 ATP2A2 DAZAP1 DNAJC11 COPB1 KRR1 XRCC1 SMC4 ZC3H13 NQO1 PUF60 PNISR HNRNPDL CDK5RAP3 SERBP1 NUP214 IQGAP1 HARS1 MED20 USP10 ISY1 RAI1 LIN7C SUPT4H1 MTX2 RFLNB ARPC1A POLR2E WDR18 SMARCB1 EML3 RRP12 RPS5 TM9SF1 ZRANB2 EEF1E1 UTP3 ACSL3 COPZ1 EML4 EBP RCC2 POLR1F YTHDC1 SETD1A CREB1 SDC1 CYP2S1 INTS11 SH3KBP1 LEMD2 PSMC1 COPE RPL38 GTF3C4 CCNT1 CSTF2T SNRPD3 CBX1 COQ6 CSDE1 MBD2 PSMD9 CHRAC1 MED15 RNF40 BAG2 MCM3 AGK FSCN1 PAFAH1B1 MPG PDIA6 TCEA1 FARSA PPP1R18 LARP1 NUP37 ERC2 NDUFS3 ABI1 DPY30 SF3B5 DNAJB11 KPNA4 HSPA4 SPTBN1 RPL18A RPL3 NUP153 THOC1 GIGYF2 CCT6A EZR DNAJC2 SLC39A10 PSMC2 CDC73 ITPR3 EIF2B5 RSL1D1 EXOC7 RMDN3 MPHOSPH6 RAB1B UFD1 SUPT3H THOC5 MAGT1 TOMM40 KDM2A EPS8 GORASP2 LSM4 BTBD16 ECH1 CCT5 PDS5B POP1 CHP1 ATP6V1A URI1 SYF2 UACA POLE3 KIDINS220 NSUN2 MSI2 MYADM MISP FKBP4 KRT18 PRPF40A SMU1 SPATS2L SRP54 CLTB EIF3L PLOD3 NVL NUP188 RPLP2 IMPDH2 SDCBP NFYA SLC25A1 POLR2B PSPC1 COLGALT1 MYO1E NCBP2 KPNA1 CSRP2 ELOC GTPBP4 RBBP4 SNRPE RPL9 DEK SRRT BRIX1 AKAP8 SART1 PPP1R9B ZFPL1 CRNKL1 GLG1 CHD4 RRP9 TOP1 MKI67 MTCL1 TMED2 BUB3 RSF1 TUBB3 RAB6A ADRM1 UPF1 SEH1L NEBL STIP1 RIF1 SRSF11 CALD1 WDR55 SPOUT1 NPM3 NOP56 BACC1 ATP6V0A1 AIMP2 PSMD14 SRPRB RPL17 CD109 HMGB2 CCDC93 EIF4B PPIL1 SKP1 NOP10 PFDN6 NOL12 SNIP1 RPL35A PPP4R3A NUP155 EIF5B NDUFA5 CDC16 MCU HSP90AB1 CDC40 ITGB1 FLOT2 GTF2E1 SMC2 NCBP3 EED EEF2 SLC12A2 SHKBP1 CLTA PSMC4 ATP5F1A RBBP5 SRP68 GMFB ACIN1 CUX1 RBM12B LGALS7 TRIM28 PCF11 SLC25A3 HSD17B4 GNL3L PLEKHA5 KIFC3 SLC25A6 EFTUD2 RPL37A RPLP1 SPECC1L RPL19 RCC1 NSMCE3 FCF1 SRP72 TOP2B SREK1 DHX36 TRMT112 CAMK2D NOC4L POLR1B FBL CNOT2 DYNC2H1 PSMD13 MSH6 DCAF13 MYOF AFAP1 SF3B3 ARPC2 MCM7 TOX4 LSM14A TBL3 MED17 DHX37 EIF2B3 ZYX RPS6 LRRC59 SMG8 DDX23 THRAP3 MED4 MORF4L1 DSTN ETFA HSPA9 IGFBP7 HNRNPA3 RFC2 TERF2IP POLR2H MAZ JUND NDUFA8 VDAC1 RPL7L1 SPTY2D1 HSPA2 SURF4 CHAMP1 CETN2 LEO1 PRPF31 SSR1 PSMA3 HSP90AA1 HNF4A PSMB7 RNF2 SNRPA CHLSN PSMB5 HMGN4 MBD3 BCL7C YME1L1 CENPV CLTC MRPL12 RFC3 EML1 KMT2A LDHB RRBP1 TECR ACLY BTF3 TM9SF3 VRK2 CMAS ARPC3 PALLD SLC2A1 ACBD5 RRS1 PAXBP1 PPIA RPL27A NOP14 RPS20 TBL2 FAM120A EXOSC8 PLAU MUC5B PUS1 DDOST PLEC ARCN1 PYM1 WDR12 SMARCA1 KIF22 GALNT2 CBX8 MELTF CWC15 CALML5 NDUFS4 RPL35 SRPRA PACSIN3 TUBB8 ALDH3A1 NUP93 RPS11 SSRP1 NKAP MRE11 DECR1 H3-3A BLM NACA ZC3H15 SCFD1 DNM2 DTD1 BCAP31 C1orf35 NUP35 BRD4 PPIE RPS28 PFDN2 LARS1 EIF4G2 TBC1D15 PFKP NTPCR INTS6 PDIA3 API5 ATP6V0C SAFB DDX5 PICALM LSM3 EEF1G RTN4RL2 PTBP1 TRMT61A FUS PDAP1 FOSL1 RBX1 PSMA7 SNRPF SRRM2 EIF3E PTBP3 ACTB SLC27A2 SPATS2 PQBP1 EWSR1 COPS4 MYO1C SNRNP70 PPP1CA USP3 NFIC CMSS1 GRAMD1C STRN3 DBN1 C1QBP TWF2 PSMA1 CSE1L CD2BP2 ATP6V1D MAP1B ATP6V0D1 PHIP MAPK1 NOC2L POLR2A SUPT16H EIF4E2 HACD3 GPRC5A GPATCH4 NKRF CAVIN1 CD44 PPP1R10 RPS4Y2 RPS2 YTHDF2 TNS3 TPM2 WDR3 ARL6IP4 RSRC2 SMARCA2 RPA3 NOLC1 DHX8 ASH2L SAMM50 NFYC RCN2 ACTN1 VAPA SLC4A2 YLPM1 KPNA6 SRSF3 C11orf98 TCOF1 MED8 GTF3C6 HNRNPUL2 TAGLN2 CUL4B FOSL2 JUP TALDO1 MATR3 CANX PLEKHA6 P4HA1 EXOC3 TEX10 CFL1 DARS1 CCT7 RMP64 LACTB EMC3 ATXN2 ZC3H18 SNU13 SON ERLIN2 POLR2J ZNF207 HMGN1 S100A7 XRCC6 EPB41L2 PLOD1 RPS16 DDX52 DOCK5 OGT HDAC1 CDK1 AAR2 USF2 FEN1 PABPC4 INF2 PKM RPSA SLC4A1AP PDCD11 RSL24D1 GEMIN2 EIF2S1 SNRPA1 CTPS2 CCAR1 LAMTOR1 ANP32A ILKAP RPL10 NAP1L1 RFC5 SNAP23 RPL12 G3BP1 LMO7 HNRNPC RTRAF UTP11 RBM39 OSBPL8 RBM7 TKT CHCHD3 ADD2 CSRP1 SF3B6 CREM HDGFL3 VARS1 LBR LAMC1 ADD1 FGD4 HSPA5 KDM1A H3C15 VCAN KNOP1 PLRG1 EXOC2 ZC3H4 PDIA5 UFL1 NXF1 CLIP2 EMC1 TRIOBP PSMA5 CD55 SMN1 NCOR2 MAPRE1 XRN2 TRIM27 ZNF609 CTNNB1 GDI2 PARP1 EXOSC9 ANXA5 LRCH1 HNRNPH1 SCAF4 ILK ZNF638 SNTB2 SART3 EXOSC4 AHCTF1 TMED7 TAF15 RCOR1 SF3B1 SRPK1 PSMB4 TMPO MTA2 PAK1IP1 GNB2 ARID1A LAS1L TMOD3 PHC2 TLN1 RECQL CNOT3 PPIG FGF2 ECI2 SAFB2 KRI1 LIMCH1 MDH2 NSMCE2 HSD17B12 URB2 DDX3X GAR1 RPAP3 POLDIP3 CAND1 MORF4L2 EIF3J LUC7L3 STUB1 LARP7 BAZ1B NCAPH2 STAU1 PYCR1 H1-0 CTNND1 POLR1A TSSC4 EXOC5 TPI1 IRF2BPL HMG20A YBX1 PSMD11 AFAP1L2 AGR2 SSBP1 MICU1 PLS3 ZC3HC1 SMCHD1 ZNF326 CDKN2AIP CAAP1 PSMD6 ALDH18A1 ZNF512 RPL24 CSTF2 GTF2I RPS4X IGF2BP1 HDLBP AKR1B10 CKMT1A NDFIP1 PCBP1 SEMA3C SFPQ EIF3A EIF3H HMGA1 SF3A3 PPIL4 GLUD1 ZBTB7A CPSF3 XTBD1 EIF3M DAXX DCTN3 SMC6 SPEN U2SURP ATRX RPL15 KHDRBS1 ATAD2 PSME3 LSM6 LARP4B DYNLRB1 RPL34 RPL5 DAPK1 RER1 HELLS EXOSC1 MED25 THOC6 WDR43 PSAP COG3 EEF1D H1-2 SYNCRIP DNAJC10 PATZ1 MTMR10 TPX2 MTA1 CTCF SMAD2 EDF1 CPSF1 PAWR SF3B4 SFN AP3B1 CDC5L NUP107 DDX56 EIF2A MYO5A MNAT1 PRPF38A RPL31 RPP40 DYNC1I2 AKR1C2 ABCC2 ABCE1 CCDC124 MTA3 RNF213 FASN MCM4 INIP STOML2 POLR2I CAV2 GPATCH1 CCT8 SCML1 ASCC1 ALDH3A2 RBM28 ATP5F1B GTF2F1 SETD3 PPP1CC RPA2 SYNE2 NOSTRIN MNT PWP1 RPL8 MANF ABCC1 ALYREF RRP15 ATP5F1C CPSF4 GTF2H1 NCBP1 MCM2 MYH10 NIP7 CKAP4 RTCB RAI14 CLIC1 NHP2 RAVER1 TP53BP1 PECR POLR1C AP2S1 VIM LMNB1 NUP43 DCTN2 PSMD7 CBX5 SENP3 POGZ TUBB DYNC1LI1 SERPINB4 MBOAT7 EPHX1 PTGES3 JUNB LRRC47 LENG8 CORO2B UBAP2L CEP170 DDX50 TGFBI SF3A1 NPEPL1 SLC3A2 COL22A1 PPWD1 RPL22 LDHA DDX41 MGST1 CNOT7 CHTOP CDK12 BRD8 POP4 EIF3K RBM45 MVP DYNLL1 ETF1 RBM5 SUN2 RPL7A UTP18 MTHFD1L VDAC2 SUPT6H PPP1R12A SEC62 SEC61B ADAR MAP4 BAIAP2L1 MLF2 PRKDC YWHAE UTP23 MED12 SMC5 PPP1R8 TNS1 PSMA2 MID1 ATM PCNA NUMA1 QKI NONO ACTL6A PDIA4 C19orf47 JUN HTATSF1 NELFB PPP4R2 KIF23 EBNA1BP2 KPNB1 POLR2G FLNA MPRIP DSG2 BCAS2 EMC7 FLOT1 VASP SERPINE2 DNMT1 RALY CALR MYO18A GPKOW SEC13 DDRGK1 RPRD1B CAPZA1 CORO1C PRPF8 HNRNPLL CDH2 GLCE NSA2 RPL27 PPIB GNAS CAPZB BCL7B NOL6 PHF6 RACK1 ARPC4 UBAP2 CCDC47 UTP25 ARPC5L CTBP2 SLC25A5 SARNP MYBBP1A RBM19 ANP32B MAFK RPL30 RPS15 HS1BP3 LARP4 ACTR2 DDX47 NBN CEBPB CORO1B NOP2 HEXIM1 FLNB EIF3G LLGL2 AQR PKP3 BUD31 ACTR1A EHMT2 ENAH EXOSC10 SRSF5 H1-10 RPS18 HNRNPF DDX39B SNRPD2 DDX49 ANXA1 LSM5 RBM15 ANXA4 NHS PSMB6 HP1BP3 RPRD2 ARID2 PPP2CB CBX3 SLC25A13 BRD3 SIN3A MED21 SLC25A11 GRWD1 INTS4 ZMYND8 PAF1 ERMP1 VPS41 PSMC3 HMGA2 SMARCC1 OSTC RPL11 LRRFIP1 RPL23A AK2 PRPF19 EBF2 DLG5 SAP18 COPS3 PSMD8 LSM7 PNKP CNOT1 DNM1 IK HMGB3 ZMAT2 MIX23 UTP15 GTF3C1 YWHAG AATF RARS1 ERH PRDX1 PABPN1 SUDS3 YBX3 EIF3D RANBP9 LLPH UCHL1 DLD WRAP53 CTNNA2 PLOD2 ERCC3 CCDC80 CPS1 ECPAS AKR1C3 ILF3 PDLIM1 SPCS2 CCDC137 LMNB2 PHRF1 NUP98 SMTN TPR ARMH3 STRAP FDXR SRSF2 WBP11 MSN CS ENO1 ATXN2L PSMD3 RBM17 KPNA3 PSMD1 MND1 RPS27L SNW1 AKR1C1 NSMCE4A BOP1 RBM26 MED1 MCM3AP NELFCD CCN2 PINX1 SRP9 HSP90B1 SYMPK RBMXL1 HDAC2 RPL14 THOC7 SSR3 ACOT9 EMG1 SPAG9 TMEM258 SNRPC INTS13 MTDH ERLIN1 TSPYL1 SMARCC2 HNRNPH3 PRPF3 NUP205 SND1 COL4A2 IKBIP CLP1 SNRNP200 MYO15B CCDC86 NSFL1C PARN STT3A ARHGAP21 DDX46 SSR4 ANAPC16 LSM12 TSLIG3A CTNNBL1 STT3B CCT3 RAD23B RFC1 STIM1 CXXC1 CSTF3 H1-3 GID8 MACO1 ELOA TTN DENR ZNF800 SRFBP1 GTF3C2 DDX17 CASP7 PGLS NUP62 RPS23 EMC4 ITPRID2 IGF2BP3 ORC3 MFAP1 BBX GNL2 CAP1 SRSF4 FUBP3 EXOSC2 ATP6V1E1 PDLIM5 GPC1 PSMD4 CNN3 PPIL3 DCTN1 TRMT1L ECT2 AGRN ANAPC1 HNRNPA0 VDAC3 TXLNA STAU2 SUZ12 NUP85 PSMD2 DCD SMNDC1 FIP1L1 AHNAK2 TMED9 TXNL1 NUP58 MT-CO2 RPL4 RBBP6 HNRNPA2B1 ALKBH5 CCT2 SRSF6 TRMT6 DNAJA2 PBRM1 PIH1D1 TMEM41B RUVBL1 KATNAL2 ABTB3 MPHOSPH10 GALNT1 DDX39A S100A8 CAPZA2 POP7 EPG5 NOL9 RPS8 HNRNPL PSMB3 MAD1L1 ALDOA CSNK2B ABCF1 NOL8 SPTAN1 SAP30BP BCLAF1 ITGA6 PHF14 MEPCE TRIM33 RPL13A WDR33 HNF1B DBNL WDR36 TADA1 U2AF2 EPRS1 RABL3 DYNLL2 BRI3BP RPS13 UGDH RPS19BP1 SEC22B HSPH1 ZC3H11A COPB2 RBMX2 EXOSC6 ILF2 PCBP2 RDX RBM10 EXOC1 RAD21 STK24 CHD3 DDX54 GRN BANF1 NUMBL HSD17B11 AP2B1 DPY19L1 TRRAP ZC3HAV1 DIS3 CSNK2A2 PNPT1 CEBPZ PRMT1 RRP1B PDRG1 ZC3H14 SYNPO2 VCP HADHA PSMB1 RBMX CTBP1 SMARCE1 YARS1 GNAI1 NIFK KAT7 BMS1 MYL6 DNAJB1 REXO4 YWHAH NDUFB10 LGALS1 NRF1 TCERG1 ALDH1A1 PRPF6 HSPE1 HNRNPM EDC4 GOLGA2 DDX21 CNOT10 UTP4 RPL18 IMP3 SEC11A TCP1 RSRC1 SUGP2 H1-4 EIF4A1 YWHAZ CAST PRRC2C RPF2 ZNF384 CNTN1 TRIP12 PSMA4 RCN1 COPG1 RBM25 RPN1 FXR1 NSD3 CYFIP1 RNPS1 BAZ1A RBM3 PSMC6 SQSTM1 CHERP GOLIM4 SYNE1 LAMA5 ABT1 ZCCHC8 NOP16 RPL22L1 NOP58 TRAM1 TASOR RBM22 MTREX MBD1 NME2 ZC3H8 GEMIN5 TMED10 RPS3 KIF2A GLB1 RRP8 GPS1 NDUFV1 SVIL CEACAM6 PPP1R12C LGALS3BP DAPK3 POLR2D RPA1 TXNL4A CCNK EMD SP1 RTF1 PLGRKT WTAP PGK1 LMAN2 EIF2B1 ACTBL2 GPI SFSWAP UBA1 CIRBP DSP EIF4E AFG3L2 DDX27 HADHB ARGLU1 DLST TSR1 DKC1 ATP6V1H TOE1 GOLM2 TRIM25 PGD STAG2 EPHA2 PPP2R1A DDX42 NMT1 PPIH NOL10 GGH AKAP17A ESF1 SPCS3 GNL3 TPM4 HNRNPK CDH1 APEX1 WDR82 PLS1 FAU HNRNPH2 GPC6 CLASRP PHB2 VIRMA IARS1 NUDT5 EEF1A2 OCIAD1 TRA2B CDC42BPB RAD50 PA2G4 ISG20L2 SERPINE1 ASPH PGAM5 PIGK CFL2 RPS12 PCM1 RBBP7 S100A10 KPNA2 SMARCA5 KARS1 SUMO1 CELF1 FN1 SLU7 SIPA1L3 NUFIP2 MPHOSPH8 TMEM205 PRPF4 IWS1 CPSF6 PRR14L RPL32 RPS14 DDX1 DHX30 ACTR1B PSMA6 EMC2 GATAD2A VAPB PRP4K TUBA4A SRP14 RPP30 MUC13 SEC61A1 MED10 RPF1 PHB1 RANBP2 GSTP1 PES1 ACTR3 MTHFD2 CLIC4 FAM107B HNRNPAB XRCC5 LSM8 LUC7L SCEL HNRNPD KIF20B EXOSC7 EIF4G1 SNRNP27 PACSIN2 DIDO1 UTP14A URB1 CWC27 NUP50 ARPC1B SRC PSMC5 RPL10A AIFM1 PEX14 ACTN4 TSLIG3B CACYBP XAB2 TXN ELMO2 RRP7A PLCD3 RPS7 TAF5 EIF2AK2 SPECC1 FAR1 FXR2 CPSF2 ANAPC7 TUBA1C RPS4Y1 TFIP11 DDX18 S100A11 HSPD1 EIF3B DDX51 PRNP UHRF2 DRG1 ACTG1 USP14 CENPB CDC23 MOGS ABCF2 SURF6 MRTO4 MCTS1 CAV1 MSH2 MCM5 NOM1 PRKRA NPM1 RBM33 HSPB1 DDX31 SUB1 PPHLN1 BYSL PSMB2 ENY2 SMC1A PSIP1 WDR1 NOL7 UTRN PRKAR2A BCCIP LAMB1 TJP1 GNB1 RIOX1 HSPA8 LIG3 CTSD RNF20 NDUFS1 GLYR1 DPYSL2 UHRF1 DDB1 LMNA SCAF11 AP2A1 LYAR ALDH3B1 AHNAK CROCC WDR46 DDB2 TBL1XR1 PUM3 RPS17 TERF2 NUP54 HSD17B10 PFN1 NHERF2 RIOX2 EIF2S2 CTTN RPS9 CNOT12 CASP14 CKAP5 TAF4 CTR9 EIF4A3 ERC1 DNAJC8 HEATR1 SRSF1 MACROH2A2 EPB41L1 C12orf43 POLR1G CPSF7 ITGB4 NMNAT1 P4HA2 CCT4 LASP1 NAT10 LAMC2 RPL36 PDS5A ZNF592 ADD3 MYEF2 SSU72 THOC2 SF3B2 YWHAQ COPA DPF2 NUMB NUP88 MDH1 RANGAP1 ATP13A1 NUSAP1 MYDGF MYLK DMAP1 RTN1 COPG2 CLASP1 LUZP1 RPL28 BASP1 RPS27 RPS24
